Paper: PMC8892144
Source: Rummagene, which extracts columns of genes from supplementary tables. Genes are given as human symbols even where the study used another organism, and not in the table's order.

Column: mmc2.xlsx-Supp_table_S3-Unnamed_2
Caption: Supplemental Tables S1–S3
Genes (113): DCUN1D2, DDHD1, NBR1, ZNF124, ZNF789, MID1, VCF1, PIKFYVE, FSD2, TCF12, RAD23A, C1orf52, PPP3CB, RTN4IP1, SEL1L3, HMGCS1, TNKS2, MBIP, APP, MOB1B, UNC13C, AFG2A, CCDC6, CCDC178, PIAS1, KRT37, PSMA8, GATM, DDX5, EPM2A, HDX, FOS, TMTC1, DYRK2, SYT6, SMIM17, PLCXD3, TBC1D19, CDH19, CNTN3, GRIN2A, SUCLG2, NUP50, STAT5B, FANCD2, FABP4, ENTPD1, MYLK4, LSM5, SPOCK1, PPP1R12B, NOTCH2, KIAA1586, PCYT1B, CTLA4, F2RL2, NR6A1, ACSL4, AGPS, FANCF, ADAT1, PAK5, TTC29, GGA2, GTF2H5, ENKUR, ZFP30, GGH, LMO4, RIF1, LUM, ISL1, P4HA1, CHORDC1, VPS50, CCR1, TMEM123, CCPG1, HNMT, EPB41L4B, VCPIP1, SHISA7, ABAT, SELENOO, TAOK1, QTRT2, USP43, GCH1, FOXP2, NRG1, CST8, SOSTDC1, CTAGE1, RBMY1A1, KCNA5, NPHP3, NPNT, SCMH1, PLAU, GPR26, C5orf24, PIEZO2, SGIP1, CIBAR1, ENAH, LRP6, FUT8, MYO5B, PSEN1, USP37, PITPNM1, EIF4EBP2, SERPINB8
